Paper: PMC12092595
Source: Rummagene, which extracts columns of genes from supplementary tables. Genes are given as human symbols even where the study used another organism, and not in the table's order.

Column: 41467_2025_59819_MOESM1_ESM.pdf-22-CD4
Genes (13): CCR7, FOXP3, GZMB, IFNG, IRF7, ISG15, KLF2, KLRB1, NCR1, NKG7, PRF1, S1PR1, SELL

Column: 41467_2025_59819_MOESM3_ESM.pdf-4-Unnamed_1
Genes (6): CLEC4C, EIF2AK2, GZMA, GZMB, IRF7, OAS3
